Paper: PMC7666712
Gene lists read by software from the paper's tables and supplementary files (Rummagene). Names were converted to human gene symbols, whatever the organism studied; row order is not kept.

Column: mmc1.pdf-1-Common
Caption: Supplementary Data 1
Genes (29): HRH3 TACR2 DRD2 CCR3 MC3R HTR2A OPRD1 HTR6 BACE1 PDE9A PDE1C HTR1A TACR1 HTR7 ABCB1 MC4R CTSL SIGMAR1 ACACB DPP8 ADRA1A FNTB DPP7 KCNJ1 MC1R FNTA TACR3 HTR1B ACACA

Column: mmc1.pdf-2-Common
Caption: Supplementary Data 1
Genes (24): ADRA2C MLX HTR4 GHSR ALOX5 AVPR2 PARP1 NR3C1 SLC18A2 BCHE CCL5 PLA2G7 F2 MC5R ADRA2B SLC29A1 HCN4 IKBKB KCNH2 CCR4 ADRA2A HTR3A HCN1 CACNA1B

Column: mmc1.pdf-3-Common
Caption: Supplementary Data 1
Genes (28): KCNJ5 MAPK10 PAK4 SYK IDH1 CACNA1H PLD1 PRCP NPY2R CDK2 CFD ALOX15 HSP90AA1 OXTR MAPK8 PGGT1B PLD2 PDPK1 TERT BAD AHCY MET BCL2 S1PR3 KCNJ3 CXCR3 SLC6A2 PTPN22

Column: mmc1.pdf-4-Common
Caption: Supplementary Data 1
Genes (26): PSENEN ADRB1 HRH2 PARP2 GSK3B APH1A PLAT KDR ADORA3 PRKCB NCSTN ADRB2 ACKR3 ABCG2 PSEN2 NPY5R CACNA1I SGPL1 MAPK1 PRSS1 CNR1 EGFR APH1B MARK1 PSEN1 TK1

Column: mmc1.pdf-5-Common
Caption: Supplementary Data 1
Genes (24): BACE1 ACACA ACACB HCRTR2 HTR1B OPRD1 SLC6A3 BCL2 AKT1 PDPK1 HRH2 HTR1A CTSD CCR3 TACR3 SIGMAR1 CDK9 TACR2 DRD2 ADRB2 SCARB1 HCRTR1 KCNH2 HTR2A

Column: mmc1.pdf-6-Common
Caption: Supplementary Data 1
Genes (24): LCK HRH3 ADRA1A PFKFB3 MDM2 METAP1 NPY1R KDR ADRA2C YES1 PDGFRB ADRA2B FGFR1 ADRA2A CACNA1H XIAP MC4R SLC6A2 SRC MCHR1 CD74 SLC6A9 FYN PIK3CD

Column: mmc1.pdf-7-Common
Caption: Supplementary Data 1
Genes (24): HSP90AB1 PDE1C PRKCB CFTR CNR2 SPHK2 ABCB1 PDE9A JAK3 AVPR2 IGF1R APP SLC6A5 HTR7 JAK2 OXTR AKT3 PDE8B SLC18A3 SLC18A2 ADRB1 PRKDC AKT2 AVPR1A

Column: mmc1.pdf-8-Common
Caption: Supplementary Data 1
Genes (34): GNRHR SPHK1 PIK3CA CCND1 BRD4 KCNJ1 CCNE1 FLT3 APH1B BCHE CACNA1I CCNA2 VDR PARP1 APH1A NPY5R F2 PSENEN CDK4 ADRB3 PSEN1 CCNE2 ATAD2 FNTB NCSTN HSP90AA1 CCNA1 PSEN2 MTOR HTR1D EGFR FNTA SYK CDK2
